Paper: PMC3436770
Source: Rummagene, which extracts columns of genes from supplementary tables. Genes are given as human symbols even where the study used another organism, and not in the table's order.

Column: 1471-2105-13-69-S1.XLS-Export_results-Unnamed_3
Caption: known drug targets for the prognosis biomarkers via Fishers exact test. We employed FunDO [3**1**]  Additional file 1Table S1. Known drug targets for breast neoplasms  Click here for file
Genes (101): PDGFRA TUBA3D PARP1 TUBA1C MMP9 TOP2B HSD3B1 TUBB3 TUBA8 ABCG2 AR TUBA1B CASP8 TUBA4A TUBAL3 ESR2 CA1 PTGS1 CDK7 MMP1 ATIC NQO1 CYP19A1 CDK9 HSP90AA1 EGFR NFKB1 GART LHCGR IGF1R HSP90AB1 MMP2 NR1H4 VEGFA TOP1 TUBB TUBB1 CTSK GNRHR TUBB2B TRAP1 HSP90B1 MUC1 CD3D TOP2A FDPS CASP3 CYP3A4 RELA ERBB3 HBB CDK2 CA2 CDH2 HBA1 RELB ALB HBA2 TUBB2A FLT4 DHFR TUBA3E KDR KIT RXRG ERBB2 RXRB TUBA3C TUBA4B PDGFRB DPYD TUBA1A RET ABCB1 FSHR ERBB4 BRAF EPCAM RAF1 ESR1 CASP9 NFKB2 TYMS BCL2 TUBB8 PTGS2 FLT1 CA9 MMP7 FLT3 CD3G MAP2K2 MTOR TUBB6 RXRA TUBB4B CEACAM5 CD3E REL MMP14 MAP2K1

Column: 1471-2105-13-69-S1.XLS-Export_results-Unnamed_16
Caption: known drug targets for the prognosis biomarkers via Fishers exact test. We employed FunDO [3**1**]  Additional file 1Table S1. Known drug targets for breast neoplasms  Click here for file
Genes (67): TYMS AR FSHR PDGFRA NFKB1 ALB ERBB4 PARP1 TUBB1 PTGS2 MAP2K1 KDR RXRA FLT3 TUBB MTOR IGF1R TUBA1A TUBB6 HSD3B1 CDK7 BRAF CA2 MMP7 PDGFRB HBB TUBB2A CDH2 MMP2 CTSK TOP2A HSP90AB1 RELA HSP90B1 ATIC CA9 ESR1 TUBA1C TOP1 CDK9 CEACAM5 MMP1 FLT4 TUBB3 CYP3A4 DHFR MMP14 REL ABCG2 CYP19A1 DPYD LHCGR RXRG RAF1 EPCAM TUBB4B NQO1 FDPS ESR2 TUBB2B FLT1 TRAP1 RXRB ABCB1 MMP9 KIT GNRHR
